Paper: PMC6034278
Source: Rummagene, which extracts columns of genes from supplementary tables. Genes are given as human symbols even where the study used another organism, and not in the table's order.

Column: 12864_2018_4901_MOESM6_ESM.xlsx-Genes-alias
Caption: HERV/MaLRloci, while analysis of ET versus LPS conditions merely identified 38 up-regulated probesets and **6**  Table S2. Differential expression of HERV-V3 chip repertoires induced by stimulation state changes in endotoxin tolerance model. (XLSX 41775 kb)
Genes (1567): ABCF1 ABCG2 ABL1 ACAN ACD ACHE ACKR3 ACLY ACSL4 ACTA2 ACTB ACTC1 ADA ADAM10 ADAR ADCY1 ADCY8 ADGRB1 ADGRE1 ADIPOQ ADM ADORA1 ADORA2A AEBP2 AFF1 AIFM1 AIM2 AIMP1 AKT1 AKT1S1 AKT2 AKT3 ALB ALDH1A1 ALDH2 ALK ALOX5 ALPI ALPL ANAPC2 ANAPC5 ANG ANGPT1 ANGPT2 ANGPTL4 ANPEP APAF1 APBB1 APC APEX1 APEX2 APOBEC3G APOE APP AQP1 AQP2 ARC ARF3 ARID1A ARID1B ARNT ARTN ASB13 ASB2 ASCL2 ASH2L ASXL1 ASXL2 ASXL3 ATF3 ATG5 ATM ATP23 ATP5F1A ATP5F1C ATP6V0B ATP6V0E1 ATR ATXN3 AURKA AURKB AXIN1 AZI2 B2M BAALC BAD BAG1 BAG3 BAK1 BANF1 BAP1 BAX BBC3 BCCIP BCL10 BCL11B BCL2 BCL2A1 BCL2L1 BCL2L10 BCL2L11 BCL2L2 BCL6 BCR BDNF BFAR BGLAP BID BIK BIRC2 BIRC3 BIRC5 BIRC6 BLM BLNK BMI1 BMP1 BMP3 BMP4 BMP6 BMP7 BMP8B BMPR1B BNIP2 BNIP3 BNIP3L BPI BRAF BRCA1 BRCA2 BRIP1 BRMS1 BST2 BTG2 BTG3 BTK BTRC C11orf58 C1QA C1S C3 C3AR1 C5 C5AR1 CA9 CACNA1F CADM1 CALCR CAMK2A CAMK2G CAMP CANX CAPNS1 CARD6 CARD9 CASP1 CASP10 CASP2 CASP3 CASP4 CASP5 CASP6 CASP7 CASP8 CASP9 CAV3 CBARP CBX1 CBX2 CBX3 CBX4 CBX5 CBX7 CBX8 CCDC8 CCL1 CCL11 CCL13 CCL15 CCL16 CCL17 CCL18 CCL19 CCL2 CCL20 CCL21 CCL22 CCL23 CCL24 CCL26 CCL3 CCL4 CCL5 CCL7 CCL8 CCN2 CCNA2 CCNB1 CCNB2 CCNC CCND1 CCND2 CCND3 CCNE1 CCNF CCNG1 CCNG2 CCNH CCNO CCNT1 CCR1 CCR2 CCR3 CCR4 CCR5 CCR6 CCR7 CD14 CD1D CD2 CD209 CD22 CD247 CD27 CD274 CD276 CD28 CD34 CD36 CD3D CD3E CD3G CD4 CD40 CD40LG CD44 CD47 CD5 CD69 CD7 CD70 CD74 CD79A CD80 CD81 CD82 CD83 CD86 CD8A CD8B CD9 CDC16 CDC20 CDC25A CDC25C CDC34 CDC42 CDC42EP1 CDC42EP3 CDC6 CDH1 CDH11 CDH13 CDH2 CDH5 CDH6 CDK1 CDK2 CDK4 CDK5R1 CDK5RAP1 CDK5RAP2 CDK6 CDK7 CDK8 CDK9 CDKN1A CDKN1B CDKN1C CDKN2A CDKN2B CDKN2C CDKN3 CEBPB CEBPD CFL1 CFLAR CHAT CHD1 CHD4 CHD7 CHEK1 CHEK2 CHIA CHRM2 CHST11 CHUK CIDEA CIDEB CIITA CKS1B CKS2 CLEC6A CLEC7A CNMD CNOT3 CNPPD1 CNR1 CNTF COL10A1 COL18A1 COL1A1 COL2A1 COL4A2 COL4A3 COL9A1 COLEC12 COMP COPS6 COX4I1 COX5A CPA1 CPT2 CR2 CRADD CREB1 CREBBP CREM CRIPTO CRP CSF1 CSF2 CSF3 CSNK2A1 CST7 CTBP1 CTBP2 CTDNEP1 CTLA4 CTNNA1 CTNNB1 CTSA CTSB CTSG CTSK CTSL CTSS CUL1 CUL2 CUL3 CX3CL1 CX3CR1 CXCL1 CXCL10 CXCL12 CXCL13 CXCL16 CXCL2 CXCL3 CXCL5 CXCL6 CXCL8 CXCR1 CXCR2 CXCR3 CXCR4 CXCR5 CXXC1 CYCS CYLD CYP1B1 CYP27B1 DAD1 DAPK1 DCLRE1B DCLRE1C DCX DDB1 DDB2 DDIT3 DDX3X DENR DES DFFA DGAT2 DHH DHX58 DIABLO DKC1 DKK1 DKK2 DKK3 DLC1 DLG4 DLL1 DLL3 DLL4 DMBT1 DMC1 DNMT1 DNMT3A DNMT3B DNMT3L DNTT DPP4 DPPA2 DPPA4 DRD2 DSP DTX1 DTX2 DVL1 DVL3 E2F1 E2F3 E2F4 E2F6 EBI3 EDC4 EDN1 EDNRA EED EEF2 EFNA1 EFNB1 EFNB2 EGF EGFR EGR1 EGR2 EGR3 EGR4 EI24 EIF2AK2 EIF3D EIF3F EIF4B EIF4E EIF4EBP1 EIF4G1 EIF4G2 ELANE ELK1 ELOB EME1 EN2 ENG EOMES EP300 EPC1 EPC2 EPHA1 EPHA4 EPHB2 EPHB3 EPHB4 EPO ERBB2 ERBB3 ERCC1 ERCC2 ERCC3 ERCC4 ERCC5 ERCC6 ERCC8 ERH ESR1 ESRRB ESX1 ETS1 ETS2 ETV2 ETV4 EWSR1 EXO1 EZH1 EZH2 EZR F2RL1 F3 F8 FADD FAS FASLG FAT1 FAU FCAR FCER2 FCGR2A FCGR3A FCN1 FEN1 FGF1 FGF2 FGF3 FGF4 FGF5 FGFR1 FGFR3 FGFR4 FGR FHIT FKBP1A FLII FLNA FLT1 FLT3LG FLT4 FN1 FNTA FOS FOSL1 FOXA2 FOXC2 FOXD3 FOXO1 FOXO3 FOXP3 FRAT1 FXYD5 FZD1 G0S2 G6PC1 G6PD GABRA5 GAD1 GADD45A GADD45G GALC GAPDH GAR1 GAS2L3 GAS6 GATA1 GATA2 GATA3 GATA4 GATA6 GDF2 GDI2 GDNF GFAP GFI1 GHRL GJA1 GJB1 GJB2 GML GNAI1 GNAI2 GNRH1 GPD2 GPI GPX1 GRB10 GRB2 GRIA1 GRIA2 GRIA3 GRIA4 GRIN1 GRIN2A GRIN2C GRIN2D GRIP1 GRM1 GRM2 GRM3 GRM4 GRM5 GRM7 GRM8 GSC GSK3B GSTP1 GTSE1 GUK1 GUSB HAT1 HAVCR2 HCK HDAC1 HDAC2 HDAC4 HES1 HEXB HEY1 HEY2 HEYL HGF HIC1 HIF1A HINT1 HK2 HLA-A HLA-DRB1 HLA-E HLTF HMGA1 HMGN2 HMOX1 HNF4A HNRNPA1 HNRNPA2B1 HNRNPC HNRNPD HNRNPM HOMER1 HOPX HOXA10 HOXA3 HOXA5 HPRT1 HPSE HRAS HRK HS3ST1 HS6ST2 HSP90AA1 HSP90AB1 HSP90B1 HSPA1L HSPA9 HSPB1 HTATIP2 HTATSF1 HTT HUS1 IBSP ICAM1 ICOS ICOSLG ID1 ID2 IFIH1 IFNAR1 IFNG IFNGR1 IGF1 IGF1R IGF2R IGFBP1 IGFBP3 IGFBP5 IGFBP7 IGSF6 IK IKBKB IKBKG IKZF2 IKZF3 IL10 IL10RA IL10RB IL11 IL12A IL12B IL12RB1 IL12RB2 IL13 IL13RA1 IL15 IL16 IL17C IL17D IL17RA IL17RB IL17RC IL17RE IL18 IL18R1 IL18RAP IL1A IL1B IL1R1 IL1R2 IL1RAP IL1RN IL22 IL23A IL23R IL24 IL25 IL27 IL27RA IL2RA IL3 IL33 IL33R IL4 IL4R IL5 IL5RA IL6 IL6R IL6ST IL7 IL7R IL9 IL9R ILF2 ILK INHBA INO80 INO80B INO80C INO80D INS IRAG2 IRAK1 IRAK3 IRAK4 IRF1 IRF2 IRF3 IRF4 IRF5 IRF7 IRF8 IRS1 IRS4 IRX3 ISG15 ISG20 ISL1 ITGA7 ITGAM ITGAV ITGB1 ITGB2 ITGB3 ITGB4 ITPKB JAG1 JAK1 JAK2 JARID2 JTB JUN JUNB JUND KARS1 KAT2A KAT2B KAT5 KAT7 KAT8 KCNA1 KDM2B KDM5D KDR KHDRBS1 KIF17 KIF2C KISS1 KISS1R KIT KLF10 KLF4 KLRD1 KMT2A KMT2B KMT2C KMT2D KMT2E KNG1 KNTC1 KPNA2 KRAS KRIT1 KRT1 KRT10 KRT14 KRT15 KRT19 KXD1 L3MBTL2 LAG3 LARP7 LAT LBP LCK LCN2 LDHA LDOC1 LEP LIF LIG1 LIG3 LIG4 LIN28A LMO1 LMO2 LOX LPL LRP1B LRRC32 LTA LTB LTBR LTF LY96 LYL1 LYN LYZ MAD2L1 MAD2L2 MAF MAFA MAFB MAG MAL MALT1 MAP2 MAP2K1 MAP2K3 MAP2K4 MAP3K1 MAP3K5 MAP3K7 MAPK1 MAPK11 MAPK12 MAPK13 MAPK14 MAPK3 MAPK8 MAPK9 MAVS MBP MBTD1 MCAM MCL1 MCM2 MCM3 MCM4 MCM5 MDK MDM2 MDM4 MEF2C MEFV MEIS1 MEIS2 MEN1 MERTK MESP1 MET METAP2 MGAT5 MGLL MGMT MICB MIF MIOX MIXL1 MKI67 MLH1 MLH3 MME MMP10 MMP11 MMP13 MMP14 MMP2 MMP3 MMP7 MMP9 MMS19 MN1 MNAT1 MOAP1 MOS MOV10 MPG MPO MRC1 MRE11 MS4A1 MSH2 MSH3 MSH5 MSH6 MSX1 MTA1 MTCP1 MTF2 MTOR MTSS1 MUS81 MUTYH MX1 MYB MYBL1 MYBL2 MYC MYCL MYCN MYD88 MYH1 MYH11 MYH6 MYH7 MYO5B MYOD1 MZF1 NAIP NAMPT NANOG NARS1 NBN NCAM1 NCK1 NDN NDP NEFH NEIL1 NEIL2 NEIL3 NES NEUROG1 NF1 NF2 NFATC1 NFATC2 NFKB1 NFKBIA NFKBIB NGF NGFR NHP2 NID2 NKX2-5 NLRC4 NLRC5 NLRP1 NLRP12 NLRP3 NLRP5 NLRP6 NLRP9 NLRX1 NME1 NME4 NOD1 NOD2 NODAL NOG NOL3 NONO NOP10 NOS1 NOS2 NOS3 NOTCH1 NOTCH2 NOTCH4 NPHS2 NPM1 NPPA NPTX1 NPTX2 NR2E3 NR2F1 NR2F2 NR3C1 NR4A1 NR4A3 NR5A2 NR6A1 NRAS NRCAM NRG1 NRP1 NRP2 NT5E NTF3 NTF4 NTHL1 NTN1 NTRK2 NUCLEOLIN NUMB OAS1 OAS2 OAS3 OAZ1 OCLN OGG1 OLIG2 OSM OTX2 P2RX7 PABPC1 PAF1 PAFAH1B1 PAG1 PAK1 PANX1 PARD3 PARD6A PARK7 PARP1 PARP2 PARP3 PAX3 PAX5 PAX6 PAX8 PBRM1 PCGF1 PCGF2 PCGF5 PCMTD2 PCNA PDE6B PDGFA PDGFRA PDK1 PDK2 PDLIM7 PDPK1 PDX1 PEA15 PECAM1 PEG10 PEG3 PERP PF4 PFKL PGBD1 PGF PGK1 PHC1 PHC2 PHC3 PHF1 PHF19 PHGDH PICK1 PIDD1 PIF1 PIK3C2A PIK3CA PIK3CG PIK3R1 PIK3R2 PIM1 PIN1 PINX1 PKD2 PLAT PLAU PLAUR PLCG1 PLCG2 PLG PLK1 PLP1 PMEL PML PMP22 PMS1 PMS2 PNKP PNMA1 PNMA2 PNMA3 PNMA5 PNMA8A PNN POLB POLD3 POLL POT1 POU2F2 POU3F3 POU4F1 POU4F2 POU5F1 PPARD PPARG PPBP PPIA PPIH PPM1D PPP1CA PPP1CC PPP1R14A PPP1R15A PPP1R8 PPP2CA PPP2R1A PPP2R1B PPP3CA PPY PRC1 PRDM14 PRDX1 PRKCA PRKCB PRKCG PRKCH PRKCZ PRKDC PRKG1 PRKG2 PROK2 PROX1 PRPF8 PRRX1 PRTN3 PSMB2 PSTPIP1 PTCRA PTEN PTGDR2 PTGES3 PTGS1 PTGS2 PTK2 PTK2B PTN PTPN11 PTPN6 PTPRA PTPRC PTTG1 PTX3 PURA PYCARD RAB3A RAC1 RAC2 RAD1 RAD17 RAD18 RAD21 RAD23A RAD23B RAD50 RAD51 RAD51B RAD51C RAD51D RAD52 RAD54L RAD9A RAF1 RANGAP1 RAP1A RAPGEF1 RARA RARB RASA1 RASD1 RASSF1 RB1 RBBP4 RBBP5 RBBP7 RBBP8 RBL1 RBL2 RBP1 RBP2 RCVRN REL RELA RELB RELN RET RFC1 RGS12 RGS2 RHEB RHOA RIF1 RIGI RING1 RIPK1 RIPK2 RIPOR1 RLBP1 RNASEL RNF2 RNPS1 ROBO1 RORA RORB RORC ROS1 RPA1 RPA3 RPL10A RPL11 RPL14 RPL18 RPL19 RPL24 RPL27 RPL28 RPL30 RPL34 RPL35 RPL37 RPL6 RPL9 RPLP0 RPRM RPS10 RPS24 RPS25 RPS27A RPS5 RPS6 RPS6KA1 RPS6KB1 RPS7 RTCB RTEL1 RTL10 RTL4 RTL5 RTL6 RTL8A RTL8B RTL8C RTN4 RUNX1 RUNX2 RUNX3 RYBP S100A4 S100A6 S100B S1PR1 SALL1 SALL4 SARAF SART1 SART3 SATB1 SCAND1 SCARF1 SCMH1 SCML2 SELE SELL SERPINA1 SERPINB2 SERPINB5 SERPINE1 SERPINF1 SERTAD1 SESN2 SET SFRP5 SFTPB SFTPC SFTPD SH3PXD2A SHC1 SHH SIAH1 SIGMAR1 SIRT1 SIRT2 SIRT6 SKP2 SLC11A1 SLC17A7 SLC19A1 SLC25A3 SLC2A1 SLC30A4 SLC32A1 SLC34A2 SLIT2 SLK SLPI SLX4 SMAD1 SMAD2 SMAD3 SMAD4 SMARCA1 SMARCA2 SMARCA4 SMARCA5 SMARCB1 SMARCC1 SMARCC2 SMG6 SMNDC1 SMO SMOC2 SMTN SMUG1 SNAI1 SNAI2 SNAI3 SNRNP200 SNX3 SOCS1 SOCS3 SOCS5 SOD1 SOS1 SOX1 SOX10 SOX15 SOX17 SOX2 SOX7 SOX8 SP1 SPAG7 SPHK1 SPI1 SPP1 SRC SRF SRP14 SSB SSTR2 ST3GAL5 STARD7 STAT1 STAT3 STAT4 STAT5A STAT5B STAT6 STK11 STMN1 STN1 SUGT1 SUN1 SYK SYNPO TAB1 TAB2 TACSTD2 TADA3 TAF10 TAGLN TAL1 TARDBP TAT TBK1 TBX2 TBX21 TBXT TCF20 TCF3 TCF7 TCL1A TDG TEK TENM1 TEP1 TERF1 TERF2 TERF2IP TERT TFCP2 TFDP1 TFDP2 TFRC TGFA TGFB1 TGFB2 TGFB3 TGFBR1 TGIF1 TH THAP11 THBD THBS1 THBS2 THPO THY1 TICAM1 TICAM2 TIE1 TIMP1 TIMP2 TIMP3 TIMP4 TINF2 TIRAP TKFC TLR1 TLR2 TLR3 TLR4 TLR5 TLR6 TLR7 TLR8 TLR9 TLX1 TLX3 TMED2 TNF TNFRSF10A TNFRSF10B TNFRSF10D TNFRSF11B TNFRSF19 TNFRSF1A TNFRSF1B TNFRSF21 TNFRSF25 TNFRSF8 TNFRSF9 TNFSF10 TNFSF11 TNFSF13 TNFSF13B TNFSF14 TNFSF4 TNFSF8 TNKS TNKS2 TNR TOLLIP TOP1 TOP3A TOP3B TOX TP53 TP53AIP1 TP53BP1 TP53BP2 TP53INP1 TP63 TP73 TPP1 TRADD TRAF2 TRAF3 TRAF6 TREX1 TRIM10 TRIM11 TRIM15 TRIM22 TRIM24 TRIM25 TRIM27 TRIM28 TRIM33 TRIM5 TRPM1 TRPM3 TSC1 TSC2 TSG101 TSHR TSHZ1 TTC9 TUBB3 TXNIP TYK2 TYMP UMOD UNG UQCRFS1 USP11 USP22 USP3 USP7 UTF1 UTS2 VAV1 VCAM1 VEGFA VEGFB VEGFC VEGFD VGLL4 VHL VPS4A VSNL1 WASL WDR5 WEE1 WIF1 WNT1 WNT5A WRAP53 WT1 WWOX XAB2 XCL1 XIAP XPA XPC XPO1 XRCC1 XRCC2 XRCC3 XRCC4 XRCC5 XRCC6 YAF2 YWHAH YWHAQ YY1 YY1AP1 ZBP1 ZBTB16 ZBTB7B ZCCHC12 ZFP42 ZFX ZHX2 ZKSCAN1 ZKSCAN2 ZKSCAN3 ZKSCAN4 ZKSCAN5 ZKSCAN7 ZKSCAN8 ZNF146 ZNF165 ZNF174 ZNF18 ZNF197 ZNF202 ZNF213 ZNF232 ZNF24 ZNF263 ZNF274 ZNF287 ZNF394 ZNF396 ZNF397 ZNF444 ZNF445 ZNF446 ZNF449 ZNF483 ZNF496 ZNF500 ZNF75D ZPR1 ZSCAN1 ZSCAN10 ZSCAN12 ZSCAN16 ZSCAN18 ZSCAN2 ZSCAN20 ZSCAN21 ZSCAN22 ZSCAN23 ZSCAN25 ZSCAN29 ZSCAN30 ZSCAN32 ZSCAN5A ZSCAN9
